Source: Rummagene, which extracts columns of genes from supplementary tables. Genes are given as human symbols even where the study used another organism, and not in the table's order.

Genes (6): NSF, TFF2, TST, FST, CD2AP, PLOD1
Column: nihms-980545.nxml--Test
Caption: studies have also demonstrated that treatment with AChEIs or cholinergic agonists induce depression-like behaviors (**Table 2**)  Effects of manipulations of the cholinergic system on depression-like behavior in rodentsFSTTSTSocial defeatCMSLHNSFSPOBX

Paper: PMC7192315
